Paper: PMC12649005 (part 1 of 2)
Gene lists read by software from the paper's tables and supplementary files (Rummagene). Names were converted to human gene symbols, whatever the organism studied; row order is not kept.

Column: mmc1.pdf-7-Unnamed_0
Genes (11): BACH2, CASP9, CDH1, CDS1, EBF2, EIF3E, EXT1, FAH, FOXO3, GATA1, GPC3

Column: mmc1.pdf-8-HNF1A
Genes (10): KDM5A, LATS2, LZTR1, NDRG1, NF2, PML, PTPRM, RXRA, SMARCD1, TRAF7

Column: mmc1.pdf-10-Unnamed_0
Genes (5): FN1, FUT8, LPL, PGK1, PRDX1

Column: mmc3.xlsx-Sheet1-Gene_Name_CHO
Genes (196): ADAMTS15, AHDC1, AKAP3, ANGPT2, APPBP2, ARB2A, AREL1, ARHGAP35, ARID1B, ARL4D, ASB15, BACH2, BCAS3, BCL2L12, BLOC1S6, BRCC3, BRD9, CADPS, CAPN1, CASP9, CCDC106, CCDC32, CCDC34, CCNG2, CD24, CDH1, CDS1, CEMIP, CHD7, CHIC2, CHRM3, CLEC4F, CNNM3, COA8, COL4A2, CRLF2, CRTC2, CTNNA1, CYP2C18, DCP1B, DDIT4, DENND2B, DEPTOR, DISP1, DNAJB14, DPP9, DRC3, EBF3, EIF1, EIF3E, ELOB, ENTPD7, ERVW-1, FAH, FBXO30, FCER1G, FCGBP, FGF12, FOXO3, FXYD7, GATA1, GLB1L2, GPC3, GPR39, GRAP, GRIA2, GRK6, GTF2H1, H2AJ, HLX, HMGB1, HNF1A, HOXB3, HOXC6, JADE3, KDM5C, KIDINS220, KLHL22, KLHL23, LATS2, LHX6, LMAN2L, LRRC19, LRRK2, LZTR1, MACF1, MAP3K7CL, MBD1, ME2, MED11, METAP1, MIA3, MID1IP1, MLLT6, MORC4, MORF4L2, MPST, MSANTD4, MUC19, MXD3, NADK2, NDRG4, NF2, NFS1, NPM2, NWD2, OR51I2, OR7G1, OSTC, PAG1, PANK4, PARD3B, PCDHGC5, PDE1C, PHF7, PIP4P2, PKP4, PML, PNPLA4, PRRT3, PSAP, PSMD2, PTAR1, PTBP1, PTPRK, RHOXF2B, RILPL1, RIMS1, RPL23A, RPL35, RPL5, RPL7, RPS11, RPS19, RXRA, RXRB, SACK1A, SCN1A, SERPINI2, SET, SETBP1, SH3BGRL, SIMC1, SLC12A2, SLC24A1, SLC25A25, SLC36A2, SLC36A4, SLC7A14, SMAD1, SMARCD1, SNX25, SP110, SPARC, SPATA31A6, SRD5A2, SSH1, STK17B, STK25, STUB1, SWI5, SYTL1, TARS1, TBX18, TCN2, TCOF1, TCP11L1, TECPR2, TENM4, TF, TLE3, TMEM79, TNS2, TOMT, TPRG1L, TRAF7, TRHR, TRIM2, TSKS, TSLIG3B, TSPAN32, TUT4, UBALD1, UBE2Q1, UNC5B, UNC80, VEGFC, WDR62, XPNPEP1, XPR1, ZDHHC20, ZEB2, ZNF420, ZNF462, ZNF764, ZNF865

Column: mmc3.xlsx-Sheet1-Gene_Name_Human
Genes (203): ADAMTS15, AKAP3, ALDH8A1, ANGPT2, APPBP2, ARB2A, AREL1, ARHGAP5, ARID1B, ARL4C, ASB15, BACH2, BCAS3, BCL2L12, BLOC1S6, BRCC3, BRD9, CADPS, CAPN1, CASP9, CCDC106, CCDC32, CCDC34, CCN5, CCNG2, CD24, CDH1, CDS1, CEMIP, CHD7, CHIC2, CHRM4, CLEC2D, CLEC4F, CNNM3, COA8, COL4A2, CRLF2, CRTC3, CTNNA3, CYP2C8, CZIB, DCP1B, DDIT4, DENND2B, DISP1, DNAJC18, DPP9, DRC3, EBF2, EIF1, EIF3E, ELOB, ENTPD7, ESX1, EXT1, FAH, FBXO30, FCER1G, FCGBP, FGF12, FOXO3, FSAF1, FXYD7, GATA1, GGCX, GLB1L2, GPC3, GPR39, GRAP, GRIA2, GRK6, GTF2H1, HAGHL, HLX, HMGB1, HNF1A, HORMAD2, HOXB3, HOXC6, IFI16, JADE3, KDM5A, KIDINS220, KLHL22, KLHL23, LATS2, LHX6, LMAN2L, LRRC19, LRRK2, LRTOMT, LZTR1, MACF1, MAP3K7CL, MAPK11, MAPKBP1, MBD1, ME2, MED11, METAP1, MIA3, MID1IP1, MLLT10, MORC4, MPST, MSANTD4, MXD3, NADK2, NCOA7, NDRG1, NF2, NPM2, NWD2, OR7G1, OR9G1, OSBPL8, OSTC, PAG1, PANK4, PARD3B, PCDHGC5, PCK2, PDE1C, PHF7, PIP4P2, PKP4, PML, PNPLA4, PRRT3, PSAP, PSMD2, PTAR1, PTBP1, PTPRM, RALGAPA1, RBM26, RILPL1, RIMS2, RPL23A, RPL35, RPL5, RPL7, RPS11, RPS19, RXRA, RXRB, SACK1A, SCN1A, SERPINI2, SET, SETBP1, SH3BGRL, SLC12A2, SLC24A1, SLC25A25, SLC36A2, SLC36A4, SLC7A14, SMAD1, SMARCD1, SNX13, SP110, SPARC, SPATA31E1, SRD5A1, SSH3, STK17B, STK25, STUB1, SWI5, SYTL1, TARS1, TBX15, TCN2, TCOF1, TCP11L1, TECPR2, TENM4, TF, TLE1, TMEM79, TNS2, TPRG1L, TRAF7, TRIM2, TSKS, TSLIG3B, TSPAN32, TUT4, UBALD1, UBE2Q1, UNC5D, UNC80, VEGFC, XPNPEP1, XPR1, ZDHHC20, ZEB1, ZNF30, ZNF462, ZNF764, ZNF865

Column: mmc4.xlsx-CHO_EG2025-Gene_Name_CHO
Genes (2240): AAAS, AAMP, AARS1, AARS2, AASDH, AASDHPPT, AATF, ABCB7, ABCE1, ABHD11, ABR, ABT1, ACACB, ACAT2, ACD, ACIN1, ACLY, ACO2, ACOX1, ACTB, ACTL6A, ACTR10, ACTR1A, ACTR2, ACTR3, ACTR5, ACTR6, ACTR8, ADAT3, ADIPOR1, ADNP2, ADRM1, ADSL, ADSS2, AFG2A, AFG2B, AGPS, AHCTF1, AHCY, AHCYL1, AHI1, AIFM1, AIP, AK2, AKAP8, AKAP9, AKIRIN2, ALAS1, ALDH9A1, ALDOA, ALG1, ALG10B, ALG11, ALG13, ALG2, ALG8, ALYREF, AMACR, AMBRA1, AMFR, AMH, ANAPC1, ANAPC10, ANAPC11, ANAPC2, ANAPC5, ANAPC7, ANGPTL6, ANKHD1, ANKLE2, ANKRD49, ANKRD52, ANKRD65, ANO7, AP1M1, AP1S2, AP2M1, APBA3, APBB3, APEX1, API5, APRT, AQR, ARAF, ARCN1, ARF5, ARF6, ARFRP1, ARGLU1, ARHGAP17, ARHGEF12, ARID1A, ARID2, ARID4A, ARIH2, ARMC6, ARMC7, ARNT, ARPC2, ARPC4, ASCC2, ASF1B, ATAD5, ATF4, ATF6B, ATF7, ATF7IP, ATG12, ATG7, ATG9A, ATIC, ATMIN, ATP13A3, ATP1B3, ATP23, ATP2A1, ATP2B1, ATP5F1A, ATP5F1B, ATP5F1C, ATP5F1D, ATP5MC2, ATP5ME, ATP5MF, ATP5MG, ATP5PB, ATP5PD, ATP6AP1, ATP6AP2, ATP6V0B, ATP6V0C, ATP6V0D1, ATP6V1A, ATP6V1C1, ATP6V1D, ATP6V1E1, ATP6V1F, ATP6V1G1, ATPAF2, ATRIP, ATXN2L, ATXN7L3, AUNIP, AURKA, AURKAIP1, AURKB, AZIN1, B4GALT3, BACC1, BAIAP2, BANF1, BAP1, BAZ1B, BCAS2, BCKDK, BCS1L, BECN1, BIRC2, BIRC5, BLOC1S1, BLTP2, BMS1, BNIP1, BOD1L1, BOP1, BORCS5, BPTF, BRAP, BRCA1, BRD2, BRD4, BRF1, BRF2, BRIX1, BRPF1, BSG, BUB1, BUB1B, BUB3, BUD13, BUD23, BUD31, BYSL, C1QBP, C2CD3, C4A, CAB39, CABLES2, CACTIN, CAD, CAMLG, CAMTA2, CAND1, CANT1, CAPZB, CARD10, CARS1, CARS2, CASP8AP2, CBFB, CBLL1, CBX3, CCDC137, CCHCR1, CCN4, CCNA2, CCND3, CCNF, CCNH, CCNK, CCNL2, CCT3, CCT4, CCT5, CCT6A, CCT7, CCT8, CDAN1, CDC123, CDC16, CDC20, CDC23, CDC25A, CDC27, CDC34, CDC37, CDC40, CDC42, CDC42EP2, CDC45, CDC50A, CDC6, CDC7, CDC73, CDCA3, CDCA5, CDIPT, CDK1, CDK11B, CDK12, CDK13, CDK2, CDK4, CDK5RAP1, CDK5RAP2, CDK5RAP3, CDK7, CDK9, CDKN2AIP, CDR2L, CDT1, CEBPZ, CENATAC, CENPE, CENPH, CENPK, CENPM, CENPN, CENPO, CEP131, CEP192, CEP295, CEP43, CEP55, CEP57, CEP85, CEPT1, CERS2, CERT1, CFAP20, CFD, CFDP1, CFL1, CHAF1A, CHAF1B, CHCHD1, CHCHD2, CHCHD4, CHD4, CHD9, CHEK1, CHERP, CHKA, CHMP2A, CHMP6, CHMP7, CHORDC1, CHP1, CHRNA4, CHTF18, CHTOP, CIAO1, CIAO2B, CIAPIN1, CINP, CIRBP, CIT, CKAP2, CKAP5, CKS1B, CLASP1, CLASP2, CLASRP, CLCC1, CLNS1A, CLPP, CLPTM1, CLSPN, CLSTN3, CLTC, CLUH, CLUL1, CMPK1, CNBP, CNIH4, CNOT1, CNOT10, CNOT11, CNOT2, CNOT3, CNOT4, CNOT9, CNP, COA6, COA7, COASY, COG2, COG3, COG4, COG6, COG7, COG8, COIL, COMMD10, COMMD2, COMMD3, COMMD4, COMMD5, COMTD1, COPA, COPB1, COPB2, COPE, COPS2, COPS3, COPS6, COPS8, COPZ1, COQ2, COQ3, COQ4, COQ5, COQ6, COQ7, COQ8B, CORO7, COX15, COX16, COX18, COX4I1, COX5A, COX5B, COX7B, COX8A, COXFA4, CPEB1, CPOX, CPSF1, CPSF2, CPSF4, CR2, CRAT, CREB1, CRNKL1, CRYBA4, CS, CSNK1A1, CSNK1G1, CSNK2B, CSTF1, CTCF, CTDNEP1, CTDP1, CTNNBL1, CTPS1, CTR9, CTU1, CUL1, CUL3, CUL4B, CUL7, CWC15, CWC22, CWC25, CWC27, CXXC1, CYB5B, CYC1, CYCS, DAD1, DAP3, DAPK3, DARS1, DARS2, DAXX, DBF4, DBR1, DBX2, DCAF13, DCAF7, DCLRE1B, DCP2, DCPS, DCTN1, DCTN2, DCTN3, DCTN4, DCTN5, DDA1, DDB1, DDI2, DDOST, DDRGK1, DDX1, DDX18, DDX20, DDX21, DDX23, DDX24, DDX27, DDX39B, DDX3X, DDX41, DDX42, DDX46, DDX47, DDX49, DDX5, DDX51, DDX52, DDX54, DDX55, DDX56, DEGS1, DERL2, DESI1, DGCR2, DGKE, DHCR24, DHDDS, DHFR, DHPS, DHRS13, DHX15, DHX16, DHX30, DHX33, DHX36, DHX37, DHX38, DHX58, DHX8, DIAPH1, DICER1, DIDO1, DIPK1A, DIS3, DKC1, DLD, DLG5, DMAC1, DMAC2, DMAP1, DMXL1, DNA2, DNAAF10, DNAAF2, DNAAF5, DNAJA1, DNAJA3, DNAJC11, DNAJC17, DNAJC2, DNAJC24, DNAJC7, DNAJC8, DNAJC9, DNLZ, DNM1L, DNM2, DNMT1, DNPH1, DNTTIP1, DNTTIP2, DOHH, DOLK, DONSON, DPAGT1, DPH1, DPH2, DPH6, DPH7, DPY30, DR1, DRC4, DRG2, DROSHA, DSCC1, DSG2, DTL, DTX2, DTYMK, DUT, DXO, DYNC1H1, DYNLL1, DYNLRB1, E2F3, E4F1, EAF1, EARS2, EBNA1BP2, ECD, ECSCR, ECSIT, ECT2, EDC4, EDEM3, EEF1A1, EEF1E1, EFNB2, EFR3A, EFTUD2, EHMT1, EHMT2, EIF1, EIF1AD, EIF2AK4, EIF2B1, EIF2B2, EIF2B3, EIF2B4, EIF2B5, EIF2S1, EIF2S2, EIF2S3, EIF3A, EIF3B, EIF3C, EIF3D, EIF3E, EIF3F, EIF3H, EIF3L, EIF3M, EIF4B, EIF4E, EIF4E2, EIF5, EIF5A, EIF5B, EIF6, ELAC2, ELOA2, ELOB, ELOC, ELOVL6, ELP1, ELP2, ELP3, ELP5, ELP6, EMC1, EMC3, EMC7, EMG1, ENDOV, ENY2, EP300, EP400, EPC2, EPM2AIP1, ERAL1, ERAS, ERCC2, ERCC3, ERH, ERP29, ESCO2, ESD, ESPL1, ETF1, EWSR1, EXO1, EXOC3, EXOC3L1, EXOC5, EXOC6, EXOC7, EXOC8, EXOSC1, EXOSC10, EXOSC2, EXOSC3, EXOSC4, EXOSC5, EXOSC7, EXOSC8, EXOSC9, EYA3, EZH2, FAAP100, FAF2, FAM162A, FAM32A, FAM50B, FANCA, FANCE, FANCM, FARSA, FARSB, FASN, FASTKD3, FAU, FBXL12, FBXO43, FBXW11, FCF1, FCHO1, FDFT1, FDPS, FDX2, FDXR, FECH, FGF22, FH, FKBP10, FKBP8, FLII, FLOT1, FLOT2, FLT3LG, FOSL1, FOXJ3, FOXRED1, FPGS, FRAT1, FRG2C, FTH1, FTSJ3, FUS, GAB2, GABPB1, GADD45GIP1, GAK, GALE, GAN, GANAB, GAR1, GAS2L1, GATAD2A, GATB, GBF1, GCC1, GCLC, GCLM, GDI2, GEMIN2, GEMIN4, GEMIN5, GEMIN6, GEMIN7, GET1, GFM1, GFM2, GGA1, GGNBP2, GINS1, GINS2, GINS3, GIPR, GLE1, GLIS2, GLRX5, GMEB1, GMPPB, GMPS, GNA11, GNB1L, GNB4, GNL1, GNL2, GNL3, GNL3L, GNPNAT1, GOLGA7, GOLT1B, GOSR2, GOT1, GPATCH3, GPKOW, GPN1, GPR61, GRAMD2A, GRPEL1, GRWD1, GSPT2, GSS, GSTO2, GTF2A2, GTF2B, GTF2E1, GTF2E2, GTF2F1, GTF2H2, GTF3C1, GTF3C2, GTF3C3, GTF3C4, GTF3C5, GTPBP3, GTPBP4, GTPBP6, GTPBP8, GUK1, H1-3, H2AC18, H2AC21, H2AC4, H2BC12, HAP1, HARS1, HAUS1, HAUS2, HAUS3, HAUS4, HAUS5, HAUS7, HAUS8, HCCS, HCFC1, HCN2, HDAC3, HEATR1, HEATR3, HEATR6, HECTD1, HELLS, HEMK2, HFM1, HIGD1A, HIGD2A, HINFP, HJURP, HK2, HMBS, HMGB1, HMGCR, HMGCS1, HMGN2, HNRNPA2B1, HNRNPA3, HNRNPAB, HNRNPC, HNRNPH1, HNRNPK, HNRNPL, HNRNPLL, HNRNPU, HOXB9, HSCB, HSD17B10, HSD17B4, HSD17B7, HSDL1, HSH2D, HSP90AB1, HSPA14, HSPA1A, HSPA5, HSPA8, HSPA9, HSPD1, HSPE1, HUS1, HUWE1, HYPK, IARS1, IBA57, ICMT, IDH3A, IER2, IER3, IFIT3, IFT20, IGBP1, IK, ILF2, ILF3, IMP3, IMPDH2, INCENP, ING1, ING3, INTS11, INTS2, INTS3, INTS4, INTS7, INTS8, INTS9, IPMK, IPO11, IPO13, IPO7, IPO8, IPO9, IPPK, IREB2, ISCA1, ISCA2, ISCU, ISG20L2, IST1, ISY1, ISYNA1, JCAD, JKAMP, JMJD6, JUP, KANSL1, KANSL2, KANSL3, KARS1, KAT2A, KAT5, KAT7, KAT8, KATNB1, KCNQ5, KCTD2, KDM1A, KDM8, KDSR, KHDC4, KIF11, KIF14, KIF18A, KIF22, KIF4A, KIF9, KIFBP, KISS1R, KLC3, KLF16, KLF3, KLHL11, KLHL17, KLHL20, KLHL21, KMT2A, KMT2E, KPNB1, KRI1, KRR1, KTI12, LAGE3, LAMTOR1, LAMTOR2, LAMTOR4, LARP1, LARS1, LARS2, LAS1L, LBR, LCMT1, LDHA, LDLR, LENG1, LIG3, LIG4, LIMD2, LIN9, LIPT1, LIPT2, LLGL1, LMAN1L, LONP1, LPIN2, LRPPRC, LRR1, LRRC28, LRRC73, LRRFIP2, LSM3, LSM4, LSM5, LSM8, LSS, LTN1, LTV1, LUC7L, LUC7L3, LY6K, LYRM2, LYSET, MAD2L1, MAD2L1BP, MAD2L2, MADCAM1, MAGOHB, MAK16, MALSU1, MAN2C1, MAP1S, MAP2K3, MAP3K3, MAPK8IP3, MAPK9, MAPKAPK5, MASTL, MAT2A, MATK, MAX, MAZ, MBD3L3, MBD4, MBTD1, MBTPS1, MCAT, MCL1, MCM10, MCM2, MCM3, MCM3AP, MCM4, MCM5, MCM6, MCM7, MCM8, MCMBP, MDH1, MDH2, MDM4, ME2, MED10, MED11, MED17, MED18, MED19, MED20, MED21, MED22, MED23, MED26, MED30, MED4, MEN1, METAP1, METAP2, METTL1, METTL14, METTL16, METTL17, METTL3, MFAP1, MFAP3, MFN1, MFN2, MFRP, MFSD12, MGAT2, MGRN1, MICOS13, MICU1, MIDEAS, MIDN, MIOS, MIS12, MIS18A, MIS18BP1, MISP, MKRN2, MLH1, MLST8, MMS19, MNAT1, MOB4, MOCS3, MOGS, MORF4L1, MPC1, MPDU1, MPHOSPH10, MPHOSPH6, MPI, MRE11, MROH6, MRPL10, MRPL11, MRPL12, MRPL13, MRPL14, MRPL15, MRPL16, MRPL17, MRPL19, MRPL20, MRPL21, MRPL22, MRPL23, MRPL24, MRPL27, MRPL28, MRPL3, MRPL32, MRPL35, MRPL37, MRPL4, MRPL40, MRPL41, MRPL43, MRPL44, MRPL45, MRPL46, MRPL47, MRPL49, MRPL50, MRPL51, MRPL52, MRPL53, MRPL54, MRPL55, MRPL57, MRPL58, MRPS10, MRPS11, MRPS12, MRPS15, MRPS16, MRPS18A, MRPS18B, MRPS18C, MRPS2, MRPS21, MRPS22, MRPS23, MRPS24, MRPS25, MRPS27, MRPS30, MRPS31, MRPS33, MRPS34, MRPS35, MRPS5, MRPS6, MRPS7, MRRF, MSH2, MSH6, MSL1, MSL2, MSMO1, MST1R, MSTO1, MTCH2, MTERF3, MTERF4, MTG1, MTG2, MTHFD2, MTIF2, MTIF3, MTO1, MTOR, MTR, MTREX, MTRF1L, MVD, MVK, MYBBP1A, MYDGF, MYH9, MYL6, MYO5A, NAA15, NAA25, NAA35, NAA38, NABP2, NACA, NADK, NAE1, NAF1, NAGPA, NAMPT, NAPA, NARS1, NAT10, NBN, NCAPD2, NCAPD3, NCAPG, NCAPG2, NCAPH, NCAPH2, NCBP1, NCBP2, NCLN, NDC80, NDE1, NDEL1, NDOR1, NDRG3, NDUFA1, NDUFA10, NDUFA11, NDUFA13, NDUFA2, NDUFA3, NDUFA5, NDUFA6, NDUFA8, NDUFA9, NDUFAB1, NDUFAF1, NDUFAF3, NDUFAF4, NDUFAF5, NDUFAF6, NDUFAF7, NDUFB10, NDUFB11, NDUFB3, NDUFB4, NDUFB6, NDUFB7, NDUFB8, NDUFB9, NDUFC2, NDUFS1, NDUFS5, NDUFS6, NDUFS8, NDUFV1, NDUFV2, NEDD4, NELFA, NELFCD, NELFE, NFAT5, NFE2L1, NFE2L2, NFKBIE, NFRKB, NFS1, NFU1, NFYA, NFYB, NFYC, NGDN, NHEJ1, NHLRC2, NHP2, NIP7, NIPBL, NKAP, NKTR, NLE1, NMD3, NME1, NME6, NOA1, NOB1, NOC2L, NOC4L, NOL10, NOL11, NOL6, NOL9, NOLC1, NOMO1, NOP14, NOP16, NOP2, NOP53, NOP56, NOP58, NOP9, NOSIP, NPAT, NPEPPS, NPM1, NRAS, NRBP1, NRDE2, NRF1, NSA2, NSD2, NSF, NSMCE1, NSMCE2, NSMCE3, NSMCE4A, NSUN2, NSUN4, NSUN5, NT5C, NT5C3A, NT5C3B, NUBP1, NUCLEOLIN, NUDCD1, NUDCD2, NUDCD3, NUDT11, NUDT16L1, NUDT21, NUF2, NUMA1, NUP107, NUP133, NUP160, NUP188, NUP205, NUP214, NUP35, NUP43, NUP62, NUP85, NUP88, NUP93, NUP98, NUPR2, NUS1, NUTF2, NVL, NXF1, NXT1, NYNRIN, OAZ1, ODAD4, ODR4, OGDH, OGFOD1, OGFR, OGT, OPA1, OPA3, ORC1, ORC2, ORC3, ORC5, ORC6, OSBP, OSBPL2, OSBPL7, OSER1, OSGEP, OXA1L, OXSM, P3H4, P4HTM, PA2G4, PABPC1, PABPN1, PACSIN2, PAF1, PAFAH1B1, PAFAH1B2, PAICS, PAIP1, PAK1IP1, PAK2, PALM, PAN2, PANK1, PAPOLA, PAPSS1, PAQR4, PARD6B, PARG, PARN, PARP1, PARS2, PAXIP1, PCBP2, PCF11, PCID2, PCIF1, PCMTD2, PCNA, PCNT, PCYT1A, PCYT2, PDAP1, PDCD11, PDCD7, PDCL3, PDE4C, PDF, PDHA1, PDHB, PDPK1, PDRG1, PDSS1, PDXK, PELO, PELP1, PES1, PET100, PET117, PEX1, PEX10, PEX12, PEX13, PEX16, PEX2, PEX26, PEX3, PEX5, PEX6, PFDN2, PFDN6, PFKFB3, PFN1, PGAM2, PGD, PGGT1B, PGM3, PGP, PGS1, PHACTR4, PHAX, PHB1, PHB2, PHF12, PHLPP1, PIAS4, PIGQ, PIGY, PIH1D2, PIK3C3, PIK3R4, PIKFYVE, PIP5K1B, PISD, PITRM1, PKMYT1, PLEKHG3, PLEKHG5, PLK1, PLK4, PLRG1, PMPCA, PMPCB, PMVK, PNISR, PNKD, PNKP, PNN, PNO1, PNPT1, POGZ, POLA1, POLD1, POLD2, POLD3, POLDIP2, POLE, POLE2, POLG, POLR1A, POLR1C, POLR1E, POLR1F, POLR1G, POLR2A, POLR2B, POLR2C, POLR2D, POLR2E, POLR2F, POLR2G, POLR2H, POLR2I, POLR2J, POLR3A, POLR3C, POLR3D, POLR3E, POLR3F, POLR3H, POLR3K, POLRMT, POM121, POMK, POMP, POP5, POT1, POU2F1, PPAN, PPCDC, PPCS, PPIA, PPIG, PPIL1, PPIL2, PPIP5K2, PPM1F, PPM1M, PPOX, PPP1R10, PPP1R11, PPP1R15B, PPP1R8, PPP2CA, PPP2R2D, PPP4C, PPP4R3A, PPP4R3B, PPP6C, PPP6R3, PPRC1, PPWD1, PRAMEF12, PRAMEF22, PRC1, PRCC, PRDM15, PREB, PRELID3B, PRIM1, PRKRIP1, PRMT1, PRMT5, PRORP, PRP4K, PRPF18, PRPF19, PRPF3, PRPF31, PRPF38A, PRPF38B, PRPF40A, PRPF8, PRUNE1, PSD, PSMA2, PSMA3, PSMA5, PSMA6, PSMA7, PSMB1, PSMB2, PSMB3, PSMB4, PSMB5, PSMB6, PSMB7, PSMC1, PSMC2, PSMC3, PSMC3IP, PSMC4, PSMC5, PSMC6, PSMD11, PSMD12, PSMD13, PSMD14, PSMD2, PSMD4, PSMD5, PSMD6, PSMD8, PSME3, PSMG2, PSMG3, PSMG4, PSPH, PSTK, PTBP1, PTCD1, PTCD2, PTCD3, PTP4A2, PTPA, PTPMT1, PTPN23, PUF60, PUM1, PUM2, PUM3, PUS1, PUS7, PWP1, PWWP3B, PYCARD, PYM1, PYROXD1, QRSL1, RAB21, RAB34, RAB5C, RAB7A, RABGGTB, RACK1, RAD1, RAD17, RAD21, RAD23A, RAD50, RAD51, RAD51C, RAD51D, RAD9A, RAF1, RALGDS, RAN, RANBP1, RANBP2, RAPGEFL1, RARS2, RASA3, RASSF1, RBBP4, RBBP5, RBBP6, RBBP7, RBBP8, RBM10, RBM14, RBM15, RBM17, RBM18, RBM19, RBM25, RBM28, RBM39, RBX1, RCC1L, RCL1, RDH5, REEP4, RETREG3, REV1, REXO2, RFC1, RFC2, RFC3, RFC4, RFC5, RFK, RFT1, RFX3, RHEB, RHOC, RHOT1, RHOT2, RIC8A, RIF1, RILPL2, RING1, RINT1, RIOK1, RIOK2, RIPPLY3, RMDN3, RMND1, RMP64, RNASEH1, RNASEH2A, RNASEH2C, RNASEK, RNF126, RNF20, RNF214, RNF216, RNF220, RNGTT, RNPC3, RNPS1, ROMO1, RPA1, RPA2, RPA3, RPAP1, RPAP2, RPE, RPF1, RPF2, RPIA, RPL10, RPL10A, RPL10L, RPL11, RPL12, RPL13, RPL13A, RPL14, RPL15, RPL17, RPL18, RPL19, RPL21, RPL23, RPL23A, RPL27, RPL27A, RPL29, RPL3, RPL30, RPL31, RPL32, RPL34, RPL35, RPL35A, RPL36A, RPL38, RPL4, RPL5, RPL6, RPL7, RPL7A, RPL7L1, RPL8, RPL9, RPLP0, RPLP1, RPLP2, RPN1, RPP21, RPP30, RPP40, RPRD1B, RPS10, RPS11, RPS12, RPS13, RPS14, RPS15, RPS15A, RPS16, RPS18, RPS19BP1, RPS2, RPS20, RPS21, RPS24, RPS25, RPS27, RPS28, RPS3, RPS3A, RPS4X, RPS5, RPS6, RPS7, RPS8, RPS9, RPSA, RPTOR, RRAGA, RRAGC, RREB1, RRM1, RRM2, RRN3, RRP12, RRP15, RRP7A, RRP8, RRP9, RRS1, RSAD1, RSL1D1, RSL24D1, RSRC2, RTCB, RTEL1, RTF1, RTN4IP1, RUVBL1, RUVBL2, RYR2, S1PR4, SACM1L, SACS, SAMD11, SAMM50, SAP130, SAP18, SAP30BP, SARAF, SARNP, SARS2, SART1, SART3, SBDS, SBNO1, SC5D, SCAF4, SCAMP5, SCAP, SCFD1, SCO1, SCYL1, SDAD1, SDF2, SDHA, SDHB, SDHC, SDHD, SEC14L5, SEC22B, SEC24C, SEC31A, SEC61A2, SEC61B, SEC63, SEH1L, SEL1L, SELENOT, SENP1, SENP3, SENP6, SENP8, SEPHS1, SEPHS2, SEPSECS, SERP1, SETD1A, SETDB1, SEZ6, SF1, SF3A1, SF3A3, SF3B1, SF3B2, SF3B3, SF3B4, SF3B5, SF3B6, SFPQ, SFSWAP, SH3GL1, SHMT2, SHOC2, SHROOM4, SIDT2, SIN3A, SIRT7, SKA1, SKA3, SKIC2, SKP1, SKP2, SLBP, SLC16A1, SLC1A5, SLC20A1, SLC25A1, SLC25A10, SLC25A18, SLC25A22, SLC25A28, SLC25A3, SLC25A32, SLC25A5, SLC26A8, SLC27A1, SLC2A1, SLC30A9, SLC33A1, SLC35A2, SLC35A4, SLC35B2, SLC35E1, SLC35E2B, SLC37A4, SLC38A2, SLC39A10, SLC3A2, SLC49A3, SLC4A7, SLC4A9, SLC5A6, SLC7A1, SLC7A11, SLC7A6OS, SLC9A1, SLF1, SLU7, SMAD1, SMARCA4, SMARCA5, SMARCB1, SMARCC2, SMARCE1, SMC1A, SMC2, SMC3, SMC4, SMC5, SMC6, SMCHD1, SMG1, SMG5, SMG7, SMIM24, SMN1, SMU1, SNAP23, SNAPC3, SNAPC4, SNAPC5, SNIP1, SNRNP25, SNRNP35, SNRNP48, SNRNP70, SNRPA1, SNRPD1, SNRPD3, SNRPE, SNRPF, SNRPG, SNU13, SNUPN, SNW1, SOD1, SON, SP2, SP3, SPAG5, SPC24, SPC25, SPCS3, SPDL1, SPDYA, SPHK1, SPOP, SPR, SPRTN, SPTLC1, SPTLC2, SPTSSA, SQLE, SRBD1, SREBF2, SRM, SRP14, SRP19, SRP54, SRP68, SRP72, SRPRA, SRRD, SRSF1, SRSF11, SRSF3, SRSF5, SRSF6, SRSF7, SS18L2, SSRP1, SSU72, ST3GAL1, STAMBP, STARD7, STAU1, STIL, STIP1, STK11, STMN3, STN1, STRAP, STRN, STT3B, STX12, STX4, STX5, STXBP3, STYX, SUGT1, SUMO2, SUPT16H, SUPT20H, SUPT4H1, SUPT5H, SUPT6H, SUPV3L1, SURF6, SUZ12, SYNCRIP, SYNGR3, SYVN1, SZT2, TAB1, TAB3, TADA1, TADA2A, TADA3, TAF1, TAF10, TAF11, TAF12, TAF13, TAF1A, TAF1C, TAF2, TAF3, TAF5, TAF5L, TAF6, TAF6L, TAF8, TAMM41, TAPT1, TARDBP, TARS2, TBCA, TBCB, TBCC, TBCE, TBL3, TBP, TCERG1, TCF19, TCF3, TDRKH, TEAD3, TECR, TEFM, TELO2, TENT4A, TENT4B, TERF1, TERF2, TERT, TEX10, TFAM, TFAP4, TFB1M, TFG, TFIP11, TGDS, TGS1, THEMIS2, THG1L, THOC1, THOC3, THOC5, THOC6, THOC7, THOP1, TIAL1, TIMELESS, TIMM10, TIMM13, TIMM22, TIMM50, TIMM8B, TIMMDC1, TINF2, TIPRL, TK1, TKT, TLCD1, TLE2, TLE5, TLE6, TM6SF2, TMA16, TMEM126B, TMEM147, TMEM161A, TMEM161B, TMEM192, TMEM203, TMEM208, TMEM242, TMEM259, TMEM278, TMEM38A, TMEM41B, TMEM42, TMEM97, TMX2, TNFAIP1, TNPO1, TNPO2, TNPO3, TOE1, TOMM20, TOMM22, TOMM40, TOMM70, TONSL, TOP1MT, TOP2A, TOP3A, TP53BP2, TP53RK, TPGS1, TPI1, TPR, TPT1, TPX2, TRA2A, TRA2B, TRAF3, TRAIP, TRAPPC1, TRAPPC3, TRAPPC4, TRAPPC5, TRAPPC8, TRIAP1, TRIM28, TRIM37, TRIM43B, TRIP12, TRIT1, TRMT1, TRMT10B, TRMT112, TRMT6, TRMU, TRNT1, TRRAP, TSC22D2, TSEN2, TSEN34, TSEN54, TSFM, TSR1, TSR2, TTC1, TTF1, TTI1, TTK, TUBA1C, TUBB4A, TUBE1, TUBG2, TUBGCP2, TUBGCP3, TUBGCP4, TUBGCP5, TUBGCP6, TUFM, TUSC2, TUT1, TVP23B, TWNK, TXNDC17, TXNDC2, TXNIP, TXNL4A, TXNL4B, TXNRD3, TYMS, U2SURP, UAP1, UBA1, UBA2, UBA5, UBA6, UBAP1, UBE2D2, UBE2F, UBE2G2, UBE2K, UBE2L3, UBE2M, UBE2N, UBFD1, UBL4A, UBR5, UBR7, UBTF, UBXN7, UCHL5, UFC1, UFL1, UFSP2, UHRF1, ULK3, UMPS, UNC119, UNC45A, UPF1, UPF2, UPF3B, UPK2, UQCC2, UQCC3, UQCRB, UQCRC2, UQCRFS1, UQCRH, UQCRQ, UROD, UROS, USE1, USO1, USP1, USP14, USP36, USP39, USP5, USP7, USP9X, USPL1, UTP11, UTP15, UTP18, UTP20, UTP23, UTP25, UTP3, UTP4, UTP6, UXS1, UXT, VAPA, VARS1, VARS2, VAT1, VBP1, VCP, VDAC1, VHL, VIRMA, VKORC1L1, VMA12, VMA22, VPS11, VPS13A, VPS13D, VPS16, VPS18, VPS28, VPS29, VPS33A, VPS35, VPS36, VPS37C, VPS45, VPS51, VPS52, VRK1, WARS1, WASHC1, WASHC5, WBP11, WDHD1, WDR1, WDR12, WDR18, WDR20, WDR24, WDR25, WDR3, WDR36, WDR4, WDR43, WDR48, WDR59, WDR7, WDR74, WDR75, WDR77, WDR82, WDR83, WEE1, WRAP53, WTAP, WWP2, XAB2, XPO5, XRCC1, XRCC2, XRCC3, XRCC5, XRCC6, XRN1, YAE1, YARS1, YARS2, YEATS2, YEATS4, YKT6, YLPM1, YTHDC1, YWHAE, YWHAQ, YY1, ZBTB11, ZBTB17, ZBTB34, ZBTB35, ZBTB41, ZBTB43, ZC3H18, ZC3H3, ZC3H7A, ZC3H8, ZC3HAV1, ZCCHC14, ZCCHC2, ZCCHC9, ZDHHC5, ZFP82, ZMAT2, ZMAT5, ZMYM3, ZMYM4, ZMYND8, ZNF143, ZNF282, ZNF331, ZNF431, ZNF445, ZNF513, ZNF574, ZNF593, ZNF622, ZNF76, ZNF846, ZNHIT2, ZNRD2, ZPR1, ZRSR2, ZSCAN4, ZW10, ZWILCH
